Paper: PMC11900820
Gene lists read by software from the paper's tables and supplementary files (Rummagene). Names were converted to human gene symbols, whatever the organism studied; row order is not kept.

Column: ijbsv21p2360s1.pdf-20-Unnamed_0
Genes (18): HSPG2, SLC3A2, TMED4, STT3A, LAMA1, STT3B, HSP90B1, ITGB5, BSG, CTSD, ITGB1, HSPA13, LAMP2, ABCA1, MCAM, ERO1A, LRP1, LAMA4

Column: ijbsv21p2360s1.pdf-21-TMED9
Genes (6): NUP210, PLOD2, CRTAP, HYOU1, DPEP3, TEX101

Column: ijbsv21p2360s1.pdf-22-Protein
Genes (8): BTD, HSP90B1, ACP2, TEX101, BGN, LRP1, LUM, ERLIN2
